Paper: PMC6910934
Gene lists read by software from the paper's tables and supplementary files (Rummagene). Names were converted to human gene symbols, whatever the organism studied; row order is not kept.

Column: v1.xml-Table_2-Gene
Genes (13): AOPEP, CAND2, CAV1, GJA1, KCNN3, NEURL1, PITX2, PRRX1, SYNE2, SYNPO2L, TBX5, WNT8A, ZFHX3
